Paper: PMC4746827
Gene lists read by software from the paper's tables and supplementary files (Rummagene). Names were converted to human gene symbols, whatever the organism studied; row order is not kept.

Column: 12969_2016_67_MOESM3_ESM.xlsx-TOC_PBMC_pathways-Molecules
Genes (18): ABCA1, CD22, CHI3L1, CLOCK, CTSD, EBF1, FCGR3B, GK, GLUL, GNAS, IL6ST, INPP5D, KIR3DL1, KRAS, LCP2, MAP4K4, POU2F2, PPP3CC

Column: 12969_2016_67_MOESM2_ESM.xls-TOC_Neut_p0_05_FC1_5-Gene_Symbol
Genes (944): AARS2, ABHD14B, ABHD5, ABI2, ABL2, ACACA, ACACB, ACAD9, ACADSB, ACO2, ACOX1, ACSF2, ACTR1A, ACTR1B, ACTR5, ADARB1, ADCK1, ADCK2, ADCY3, ADD3, ADSL, AFF1, AFG3L2, AGAP3, AGPAT3, AIMP1, AKAP8, AKR1B1, AKR7A2, ALDH3A2, ALDOC, ALG5, ALG9, ALKBH3, ALPK1, ANAPC1, ANAPC16, ANKRD13C, ANKRD50, ANP32B, AP1B1, AP4S1, APEH, APEX1, AQP3, ARHGAP24, ARMC1, ARMC2, ASPH, ASRGL1, ATF7IP, ATG14, ATMIN, ATP11B, ATP23, ATP2A2, ATP5F1A, ATP5F1D, ATP5MC1, ATP5PO, ATP6V0E2, ATRAID, ATXN10, ATXN3, ATXN7, AVIL, B4GALT7, BACC1, BBS1, BCAS4, BCL11B, BCL6, BCS1L, BDH2, BEX2, BHLHE40, BLM, BLTP1, BLVRA, BLZF1, BMX, BNIP3, BOD1, BRCC3, BST1, BTBD10, BTBD6, BTF3, BUB3, C1orf50, C2orf69, CAAP1, CAMK1, CAMK2D, CAMK4, CAMSAP1, CAMTA1, CANX, CASP4, CAT, CBR4, CC2D2A, CCDC25, CCDC86, CCT2, CCT3, CCT4, CCT8, CD3D, CD7, CD93, CDC14B, CDC16, CDK10, CDK14, CDK5R1, CDR2, CENATAC, CENPV, CEP170, CERT1, CES2, CFAP410, CFLAR, CHCHD10, CHCHD7, CHD1L, CHPT1, CIAPIN1, CITED2, CKB, CLEC4E, CLEC5A, CLIC4, CLINT1, CLNS1A, CLPP, CLPTM1L, CLTB, CLTC, CMC4, CMTM3, COCH, COPS4, COPS9, COX14, COX5A, COX6C, COX7C, COXFA4, CPEB3, CPSF1, CPSF4, CRAT, CREBL2, CREBRF, CRELD1, CRELD2, CRTC3, CRY2, CRYZ, CSGALNACT2, CSTPP1, CTNS, CUEDC2, CUL3, CUX1, CYB5B, CYB5R3, DAZAP1, DCAF1, DCAF10, DCAF4L1, DCBLD2, DCLRE1C, DCUN1D1, DCUN1D4, DDB1, DDB2, DDHD2, DDOST, DDX11, DDX27, DDX39A, DDX41, DDX60L, DENND1B, DEPDC5, DHFR2, DHRS3, DHX30, DIABLO, DICER1, DIP2B, DISP1, DMAC2L, DNAJA3, DNAJB1, DNAJC19, DNAJC21, DNAJC30, DNAJC8, DNMT1, DNPEP, DOCK2, DOK2, DPAGT1, DPH7, DPM3, DPP3, DPP7, DPYD, DTYMK, DUS1L, DYNC1LI2, DYNC2I1, DYNLL1, E2F3, ECHS1, EEF1A1, EEF1AKMT2, EEF1G, EEF2K, EEIG1, EFTUD2, EHMT2, EID2B, EIF2AK2, EIF2AK3, EIF2B4, EIF3B, EIF3C, EIF3F, EIF3L, EIF4A3, EIF4EBP1, EIF4ENIF1, ELAVL1, ELOB, ELP1, ELP2, ELP5, ELP6, EMC1, EME1, EME2, ENO3, ENOSF1, ENOX2, ENTPD6, EOLA1, EP400, EPHB4, ERAP1, ERGIC2, ERGIC3, ERMARD, EXOC6, EXOSC7, FAHD2A, FAM110A, FAM120AOS, FAM149B1, FAM3A, FANCF, FASTKD2, FBXL12, FBXO25, FBXW2, FBXW4, FCSK, FDX1, FDXACB1, FEM1C, FERRY3, FEZ2, FGD4, FH, FIS1, FKRP, FMNL3, FOLR3, FOSB, FOSL2, FOXK2, FRMD4A, FRMD8, FRYL, FTSJ3, GADD45B, GALM, GALNT3, GALNT6, GEMIN4, GFI1B, GFM2, GFOD1, GFUS, GGH, GID4, GLRX5, GLUD1, GNA13, GNB4, GNPNAT1, GNS, GOLM2, GORASP2, GOSR2, GOT1, GPALPP1, GPR137B, GPX7, GRHPR, GRPEL1, GSAP, GSPT1, GSS, GSTM1, GSTM4, GTF3C2, GTF3C6, GTPBP6, H2BC5, H4C11, H4C2, HABP4, HACD2, HAUS7, HELZ, HEMK1, HERC4, HIC2, HIP1R, HIPK2, HLA-DPB1, HMGXB3, HNRNPA1, HNRNPM, HPS4, HSD17B10, HSD3B7, HSPA5, HSPE1, HUWE1, HYCC2, HYOU1, IARS1, IDH3B, IDH3G, IL27RA, IL33R, ILF3, IMMP1L, INO80D, INPP5E, INTS15, INTS7, IRF3, IRGQ, ITGB2, ITPA, ITSN2, JAK2, JUN, KARS1, KATNBL1, KBTBD7, KCNH7, KCTD15, KDM5A, KEAP1, KIAA0825, KIAA1191, KICS2, KIF13B, KIF1B, KLF10, KLHL24, KLHL28, KLHL3, KLHL42, KLHL6, KLHL8, KMT5B, KRCC1, KRR1, KRTCAP2, L3MBTL2, LAGE3, LANCL2, LDLRAP1, LHPP, LMF1, LNPK, LRATD2, LRP10, LRPPRC, LRRFIP2, LSG1, LSM5, LUC7L, LUC7L2, LY9, LYPLA2, MACROH2A1, MADD, MAF1, MAGED1, MAGED2, MALT1, MAN1C1, MAN2A2, MAN2B1, MAN2C1, MAP3K1, MAP3K2, MAP4, MAP4K4, MAP4K5, MAPK7, MBTPS1, MCM3, MCM3AP, MCTP1, MCTP2, MDC1, MDH2, MEA1, MED13, MEGF9, MESD, MEX3C, MGAT4B, MIEF1, MIF4GD, MINAR1, MIS18A, MLH1, MLLT6, MOB3A, MORC2, MOSMO, MOSPD2, MPP7, MPZL1, MRPL14, MRPL18, MRPL20, MRPL41, MRPL43, MRPL46, MRPL58, MRPS12, MRPS16, MRPS18B, MRPS24, MRPS26, MRPS28, MRPS5, MRPS7, MRTFB, MSRB2, MTCH2, MTERF4, MTG1, MTRFR, MYO19, MZF1, NAA16, NAA40, NAALADL1, NAE1, NAGA, NAP1L1, NAT10, NCBP2, NCOA2, NDUFA11, NDUFA9, NDUFAF4, NDUFAF8, NDUFB11, NDUFB2, NDUFB8, NDUFC1, NDUFS6, NDUFV3, NECAP2, NEIL2, NELFB, NELFCD, NELFE, NENF, NEURL4, NF1, NGRN, NHP2, NHS, NIFK, NIPAL2, NISCH, NIT2, NLRC3, NME4, NOC3L, NOC4L, NOL6, NOM1, NOP16, NOP56, NOSIP, NPLOC4, NPM1, NPRL2, NRBF2, NRDC, NSMCE3, NSMCE4A, NT5C3A, NTAN1, NTPCR, NUBP1, NUCB2, NUCKS1, NUCLEOLIN, NUDC, NUDCD2, NUDT17, NUP205, NUP37, NUP58, NUP62, NXPE3, ODC1, OGA, OGFOD3, OLIG1, ORC5, OSBPL1A, OXLD1, OXR1, P2RY2, P4HTM, PA2G4, PAAF1, PAN2, PAQR8, PARL, PARP11, PARP4, PASK, PAXBP1, PCBD2, PCID2, PCIF1, PCMTD1, PDCD11, PDE4DIP, PDE5A, PDE8A, PDHX, PDIA6, PDXDC1, PDXK, PELP1, PFKP, PHACTR2, PHF10, PHF13, PHF19, PHF7, PHLPP1, PHYH, PIAS2, PIDD1, PIGY, PIP4K2B, PITRM1, PIWIL4, PKIA, PLSCR3, PMVK, POGLUT1, POLE4, POLH, POLR1B, POLR1C, POLR2H, POLR3C, POLR3E, POLRMT, POMT1, POP7, POU6F1, PPARA, PPDPF, PPIA, PPIH, PPIL3, PPOX, PPP1R3D, PPP2R2A, PPP3CC, PRDM15, PRDX4, PRKCA, PRKCE, PRKD3, PRMT2IP, PRORP, PRPF31, PRPSAP1, PRR5, PSMD14, PSMG2, PSMG4, PTBP1, PTCD3, PTEN, PTGDR2, PTPA, PTPMT1, PTPN11, PTPRCAP, PYCR2, R3HCC1, RAB32, RAB33A, RAB33B, RAB3IP, RAD17, RALGAPA2, RAN, RANBP9, RASA2, RBMX, RCAN3, RDH11, RDH14, REPS2, RGS18, RHEB, RHOBTB3, RHOT2, RIOX1, RMDN3, RMI1, RNASEH2B, RNF130, RNF145, RNF207, RNF220, RNH1, RNPC3, RNPS1, RO60, ROBO3, ROCK1, RPAIN, RPE, RPL12, RPL13, RPL13A, RPL23, RPL31, RPL34, RPN2, RPP30, RPS17, RPS19, RPS28, RPS3, RPS7, RSL1D1, RTCB, RUSF1, SCAI, SCAND1, SCLT1, SCO1, SCRIB, SEC23IP, SEC61G, SELENOH, SERBP1, SESTD1, SF3B5, SFT2D3, SFXN2, SFXN4, SGF29, SGSM2, SH3BP5L, SH3GLB1, SHISAL2A, SHOC1, SHPK, SHQ1, SIN3A, SIRPG, SKAP2, SKIC3, SKIC8, SKP2, SLA, SLC10A3, SLC11A2, SLC25A13, SLC25A33, SLC25A38, SLC25A5, SLC25A6, SLC33A1, SLC35B2, SLC35H1, SLC38A1, SLC52A2, SLF1, SMARCAL1, SMARCB1, SMDT1, SMYD4, SND1, SNRPC, SNRPF, SNRPG, SNUPN, SNX13, SNX21, SNX27, SOCS7, SORL1, SOS2, SP100, SPAG7, SPG7, SPINT2, SPNS3, SPOP, SPTAN1, SPTLC2, SRP72, SRSF4, SSBP1, SSBP4, ST13, STAMBPL1, STK17A, STMN1, STMN3, STUB1, SUGP2, SUGT1, SULT1B1, SUMF2, SUMO3, SUN1, SUPT6H, SURF4, SYNCRIP, TADA1, TAF3, TAF8, TARBP1, TBC1D9B, TBL2, TBXA2R, TC2N, TCF25, TCF3, TCP11L1, TEF, TESK1, TESPA1, TFDP2, TGFB3, THAP11, THAP2, THAP4, THAP9, THBS4, THEM4, TIA1, TICAM1, TICAM2, TIMM13, TIMM17A, TIMM21, TIPE1, TJAP1, TLE5, TLR4, TM2D2, TMCC2, TMCC3, TMED8, TMEM107, TMEM134, TMEM147, TMEM14A, TMEM14B, TMEM156, TMEM161A, TMEM165, TMEM169, TMEM176B, TMEM203, TMEM209, TMEM229B, TMEM252, TMEM256, TMEM260, TMEM33, TMEM42, TMEM65, TMPO, TMX2, TNFSF14, TOMM20, TOMM5, TOR2A, TOX2, TP53I11, TPCN1, TPD52, TPGS2, TPI1, TPP2, TRA, TRAPPC9, TRDMT1, TRIM22, TRIM44, TRIM52, TRIP11, TRIQK, TRMT10B, TRMT1L, TRMT61B, TRRAP, TSEN54, TSFM, TTC4, TTC7A, TTYH2, TUT4, TXNL4A, TYSND1, UBA2, UBA5, UBE2G2, UBE2I, UBE3A, UBIAD1, UBOX5, UBP1, UBQLN4, UBR2, UCP2, UFC1, UFSP2, UGCG, UHMK1, UPF3A, UQCC3, UQCRH, URI1, USP10, USP14, USP25, USP33, USP36, UTP18, UTP4, VARS2, VDAC2, VIPR1, VKORC1, VPS28, VPS35L, VPS45, VSTM1, VTI1A, WASHC4, WDFY3, WDR4, WDR59, WDR6, WDR74, WRNIP1, WWP1, XRCC6, YDJC, YIPF4, YJU2, YJU2B, YWHAQ, ZAP70, ZBTB39, ZBTB40, ZBTB42, ZC3H7B, ZC3HC1, ZCCHC10, ZCCHC17, ZFP90, ZFYVE16, ZGPAT, ZMYM6, ZMYND19, ZMYND8, ZNF101, ZNF142, ZNF146, ZNF202, ZNF224, ZNF230, ZNF24, ZNF26, ZNF264, ZNF281, ZNF302, ZNF331, ZNF335, ZNF337, ZNF396, ZNF443, ZNF444, ZNF449, ZNF469, ZNF550, ZNF580, ZNF639, ZNF688, ZNF747, ZNF770, ZNF783, ZNF792, ZNF81, ZNF831, ZNF836, ZPR1, ZSCAN21

Column: 12969_2016_67_MOESM1_ESM.xls-TOC_PBMC_p0_05_FC1_5-Gene_Symbol
Genes (226): ABCA1, ABLIM3, ADM, ADRB1, AFF3, AFF4, ALDH1A1, ALOX12, ALPK1, ANKRD44, AP4E1, APOBEC3A, ARHGEF12, ARHGEF7, ARSB, ASGR1, ASH1L, ASXL1, ATF5, ATP6AP2, BANK1, BEND5, BOLA2, BRD2, BRD7, C19orf18, CACNB2, CBX3, CCDC50, CD22, CDC14A, CELF2, CEP164, CEP68, CHD9, CHI3L1, CINP, CISH, CLEC4C, CLNS1A, CLYBL, CMKLR1, CNOT9, COA1, CPD, CPEB4, CR1, CTSA, CTSB, CTSD, DCP1A, DDX17, DGAT2, DHX9, DLAT, DNASE1, DOCK9, DUSP3, EBF1, ENPP4, EWSR1, EZR, F2RL1, FAM184A, FAM184B, FAXDC2, FBXL20, FCAR, FCGR3B, FCRL3, FCRL5, FER, FOLR3, FUS, GK, GLUL, GNAS, GOLGA8A, GPR174, GSN, GTF2A1, GULP1, HIP1, HNRNPH1, HNRNPM, HPSE, HSCB, HSPA6, IFT27, IGFBP7, IL6ST, INPP4A, INPP5D, ITIH4, ITPRID2, KANSL1L, KCNJ15, KHDC4, KIR3DL1, KIZ, KLF12, KLHL6, KMT2A, KRAS, LAPTM4B, LARP4, LCP2, LILRA5, LILRB3, LIX1, LPCAT2, LRCH3, LRRFIP1, LRRN3, LSG1, LUC7L, LY96, LYST, MANSC1, MAP4, MAP4K4, MBOAT7, MDM4, ME1, MED19, METTL6, MGA, MPHOSPH9, MSRB1, NAA25, NAMPT, NELL1, NGLY1, NKTR, NMT2, NPIPB7, NPL, NRF1, NRG1, NSUN4, OTUD4, OVGP1, PCBP2, PCMTD2, PDCD6, PDE3B, PHACTR1, PNKD, POLR2J2, PPP1R16B, PPP1R3E, PPP3CC, PPP4R3A, PROS1, PSMG4, PTGDS, PTN, PTPDC1, QKI, RASGEF1B, RASSF5, RBL2, RBM14, RBM39, RBM46, REV1, RNF19A, RPH3A, RRAGD, SAMD4B, SAP30L, SCAF4, SDCCAG8, SEC23B, SEMA6A, SERPINB1, SFSWAP, SKAP2, SLC11A1, SLC12A6, SLC25A34, SLC45A3, SNX9, SOCS3, SPATA13, SPOCD1, SRGAP2, SRRM2, STAB1, STAP1, STEAP4, STRAP, SYMPK, SYNE2, TACC1, TENT4A, TENT5A, TIMP1, TLR10, TMCC3, TMEM144, TMF1, TNRC6B, TRA2A, TRDMT1, TRIM4, TRIM52, TRIM59, TRIM69, TRMT6, TULP4, U2SURP, UBE2Z, UNC5CL, VNN2, WAC, WIPI2, XPR1, ZFP91, ZHX3, ZMYM5, ZNF326, ZNF438, ZNF486, ZNF493, ZNF644

Column: 12969_2016_67_MOESM4_ESM.xlsx-TOC_neut_pathways-Molecules
Genes (121): ACACA, ACACB, ACADSB, ACO2, ADCY3, AKR7A2, ALDOC, ALG5, AP1B1, ATP2A2, BMX, CAMK1, CAMK2D, CAMK4, CAT, CD3D, CLPP, CLTB, CLTC, CUL3, CYB5R3, DNAJA3, DNAJB1, DNAJC19, DNAJC21, DNAJC30, DNAJC8, DPAGT1, DPM3, E2F3, ECHS1, EIF2AK2, EIF2AK3, EIF2B4, EIF3B, EIF3F, EIF3L, EIF4A3, EIF4EBP1, ELOB, ENO3, FH, FIS1, GALM, GNA13, GNB4, GPX7, GSTM1, GSTM4, HSD17B10, HSPA5, HSPE1, IDH3B, IDH3G, JAK2, JUN, KEAP1, LAT, MALT1, MAP3K1, MAP3K2, MAP4K4, MAPK7, MDH2, NDUFB11, PA2G4, PAN2, PFKP, PPARA, PPP1R3D, PPP2R2A, PPP3CC, PRKCA, PRKCE, PRKD3, PRR5, PSMD14, PTEN, PTPA, PTPN11, RHEB, RHOT2, ROCK1, RPL10, RPL10A, RPL12, RPL13, RPL13A, RPL23, RPL31, RPL34, RPS19, RPS2, RPS28, RPS3, RPS7, SIN3A, SKP2, SOS2, STMN1, STUB1, SUGT1, TGFB3, TICAM1, TICAM2, TLR4, TPI1, TRD, UBE2G2, UBE2I, UBE3A, UBR2, UCP2, UHMK1, USP10, USP14, USP15, USP25, USP33, USP36, ZAP70
